Gene lists read by software from the paper's tables and supplementary files (Rummagene). Names were converted to human gene symbols, whatever the organism studied; row order is not kept.

Genes (39): ALAS2, ALDH2, APRT, ATP5F1D, BASP1, CAD, CHKB, CRADD, CTCF, CTDSPL, HAPLN1, IFIT1, IFIT3, ITGA6, KLHL7, MCRIP2, MMP14, MRTFA, MSMB, NAA15, NDUFV1, NUCB2, PARG, RAD23A, RBFOX2, RPS6KA1, RUVBL1, SAMHD1, SCAMP3, SKP2, SLC12A3, SLC20A1, SLC25A44, SND1, SOCS2, SPINT2, SSR4, TSPO, UXT
Column: 1471-2164-14-S8-S9-S6.xlsx-Experiments-Network_object
Caption: a network connecting AML1/ETO fusion protein, IGF-1 receptor, Insulin (INS) receptor, and IGF-2 receptor. **6**  Additional file 6Statistical information of the network of AML1/ETO fusion protein, IGF-1 receptor, Insulin receptor and IGF-2 receptor. Note, multiple sheets are offered  Click here for file

Genes (49): ALAS2, ALDH2, APRT, ATP5F1D, BASP1, CAD, CHKB, CRADD, CREB1, CTCF, CTDSPL, HAPLN1, IFIT1, IFIT3, IRS2, ITGA6, JAK1, JAK2, KLHL7, MCRIP2, MMP14, MRTFA, MSMB, MYC, NAA15, NDUFV1, NUCB2, PARG, RAD23A, RBFOX2, RPS6KA1, RUNX1T1, RUVBL1, SAMHD1, SCAMP3, SKP2, SLC12A3, SLC20A1, SLC25A44, SND1, SOCS2, SPINT2, SSR4, STAT1, STAT3, STAT5B, STAT6, TSPO, UXT
Column: 1471-2164-14-S8-S9-S6.xlsx-Interactions-To; 1471-2164-14-S8-S9-S6.xlsx-Nodes-Name

Paper: PMC4042239
